Paper: PMC5926476
Gene lists read by software from the paper's tables and supplementary files (Rummagene). Names were converted to human gene symbols, whatever the organism studied; row order is not kept.

Column: 7272308.f1.docx-3-Probands
Caption: Supplementary Table 1: 159 deafness genes targeted for the next-generation sequencing. Supplementary Table 2: candidate variants identified by targeted NGS for probands F1-II-1 and F2-II-1  Click here for additional data file
Genes (10): ADGRV1, CDH23, DSPP, FREM1, ILDR1, MITF, MYO7A, TCOF1, TJP2, USH2A
